Source: Rummagene, which extracts columns of genes from supplementary tables. Genes are given as human symbols even where the study used another organism, and not in the table's order.

Genes (359): CAMK1G, MAP3K1, MAP2K5, RPS6KB1, CSNK1E, BTK, TGFBR1, PIKFYVE, BMX, CAMK1D, PAK1, MAP3K2, EPHB3, CLK4, OSR1, MAPK9, MAP2K4, WNK4, GAK, MAP4K1, FLT1, MAP3K9, HIPK4, SBK1, RIPK4, NEK3, CDK15, RIPK1, PAK5, NEK7, EIF2AK1, DAPK3, MATK, LTK, PTK2, DCLK1, EPHA2, CLK1, GRK2, PAK3, STK33, FLT3, ITK, AKT3, SGK2, BMPR2, MAP3K13, CAMK2B, RIOK1, CSNK1G2, AKT1, PDGFRB, LRRK2, CSK, RIPK2, TEC, CSF1R, STK38L, PIK3C3, TESK1, CDK13, PHKG2, LIMK1, CAMK2A, TAOK2, RAF1, DSTYK, PIP4K2B, IKBKB, MET, TLK2, MYO3A, DYRK2, PLK2, NIM1K, STK17A, DAPK1, FER, ULK1, MAP3K19, BUB1, ALK, CDKL3, NUAK1, PIP5K1A, COQ8A, PLK1, TLK1, NEK5, NEK11, MTOR, NEK9, MAP4K5, ABL2, PDPK1, PHKG1, MAP2K3, AXL, PRKG2, MAP4K2, TEK, MAPK15, GRK1, MAPKAPK2, TAOK1, LCK, MAP3K6, MARK3, FES, IRAK4, ERBB2, AAK1, STK26, NEK4, SGK1, MELK, LATS1, EIF2AK2, TSSK1B, TAOK3, CDK3, CAMK4, EPHB1, EPHA6, ULK2, CDC42BPA, TBK1, AURKA, MYLK, MARK2, MERTK, CDK18, STK11, ROCK2, PIK3C2B, IGF1R, HIPK1, CDK2, STK32A, PTK6, WNK3, PRKCD, ZAP70, NLK, PIK3CD, MAP4K4, PRKX, STK25, EPHB6, TGFBR2, WNK1, NEK2, INSRR, MKNK1, PRKCI, FRK, CDK9, EPHA5, PI4KB, MUSK, CSNK2A1, NTRK1, FGFR4, PAK4, BRSK2, PRKG1, PKN1, NUAK2, EPHB2, ERBB4, CDK16, CILK1, EGFR, DCLK3, AURKC, CDK4, MAPK8, STK32B, PIK3CB, MAP3K15, MAP2K7, GRK3, TRPM6, CLK2, HIPK2, CDK7, CLK3, WNK2, BMP2K, INSR, ERBB3, PKMYT1, BLK, TTK, CSNK1G3, STK39, FYN, PIM1, FGFR1, MAP3K20, GSK3B, STK32C, WEE1, CAMK2G, RIOK3, PIK3CG, PIP5K1C, PDGFRA, AURKB, CSNK1D, CDKL1, BMPR1B, MYLK2, DCLK2, IRAK1, CDC42BPG, CSNK1G1, SRPK3, IRAK3, MAP3K3, ACVR2A, STK35, TYRO3, CDK5, SRPK1, FGR, PTK2B, MINK1, CDKL2, MAPKAPK5, PIP4K2C, SRPK2, LIMK2, CDK14, PIK3C2G, SGK3, ERN1, KDR, EPHA4, MAPK3, EPHA1, ROCK1, EPHA3, CHEK2, DYRK1B, VRK2, MARK1, PRKCH, NEK1, GSK3A, CDK11B, MARK4, STK17B, PRKCQ, SNRK, CIT, PIK3CA, TNK1, BMPR1A, BRAF, CDK8, PAK2, EPHB4, COQ8B, NEK6, PLK4, SYK, TNNI3K, SIK2, HCK, MAP2K1, STK24, CDK11A, NTRK2, RIOK2, MAP3K5, AKT2, MAP2K6, LYN, DDR2, PAK6, DAPK2, CAMK1, CSNK1A1L, PRKCE, MAP2K2, NEK10, RET, ACVR1B, MAP4K3, MAP3K11, MST1R, HUNK, CHUK, GRK4, MAK, PRKD3, FGFR3, DDR1, CDC42BPB, PIM2, ANKK1, WEE2, GRK7, CAMKK2, MYO3B, SLK, MAP3K10, SRMS, KIT, FLT4, TSSK3, STK16, MAP3K4, PRKD2, MAST1, FGFR2, PIM3, PLK3, MYLK4, TNK2, MAPK1, MST1, PKN2, TNIK, STK36, HIPK3, CAMKK1, CSNK2A2, CSNK1A1, ROS1, DMPK, CASK, MAPK7, STK3, CDKL5, ACVR2B, TXK, CHEK1, ACVR1, PRKD1, BRSK1, ACVRL1, MKNK2, HASPIN, ULK3, IKBKE, CAMK2D, DYRK1A, SRC, STK10, MAPK10, SIK3, EPHA8, TIE1, CDK17, LATS2, EPHA7, NTRK3
Column: 41375_2022_1758_MOESM2_ESM.xlsx-US073-0013898-O_ONL013-01-p-000-DiscoveRx_Gene_Symbol
Caption: The structure and synthesis of VIP**1**  Supplementary Table 1

Genes (389): ABL2, ROS1, FLT1, STK39, CLK3, PAK5, SGK3, MAPK6, LIMK2, MAP3K9, NEK5, FYN, MARK4, JAK3, MAPK13, MAP4K4, STK36, AURKA, EPHA5, KIT, IRAK3, NEK7, TTK, MAP3K14, TIE1, SRPK1, INSR, PIP5K1C, EGFR, MAPKAPK5, PRKD3, RIOK3, MAP2K2, AKT3, TRPM6, TNIK, TESK1, PAK4, RPS6KA6, MAPK10, RIPK4, DCLK2, MUSK, PRKAA1, ACVR1B, EPHA4, OXSR1, SLK, SRMS, PAK6, PRKAA2, MATK, CSNK1G1, TXK, CAMK1D, PIK3C3, STK33, EPHA6, AAK1, GRK3, MKNK2, PKN2, BLK, PLK4, MET, AURKB, STK25, CSF1R, MAP3K13, CLK2, MTOR, RPS6KA2, MAP4K1, TEK, CAMK2D, LCK, HIPK1, GSK3A, ROCK1, EPHB6, FLT3, MAP2K6, CLK4, CSNK2A2, PAK2, TAOK1, IKBKE, EIF2AK2, TEC, PRKD1, SGK1, CDK15, ACVR2A, CAMK2A, NEK10, NEK2, LIMK1, CAMK1, TAOK2, CDK3, STK11, ERBB3, PNCK, CDK13, CDC42BPG, MAPK15, CSNK1A1L, BMP2K, WNK2, ACVR2B, FGFR2, RPS6KA4, PRKCI, PRKCD, STK16, DCLK1, PTK2B, DCLK3, PIK3CG, PI4KB, NEK9, SGK2, DYRK2, PKMYT1, AXL, PRKD2, NEK3, RPS6KB1, TAOK3, CDKL3, VRK2, CHEK2, PAK1, MAP3K6, PIKFYVE, STK38L, CSNK2A1, PIK3C2B, MYO3A, FRK, PDGFRB, CDKL5, CSNK1D, DYRK1A, CSK, CAMKK2, DAPK1, PHKG2, MAK, BMPR2, FGFR4, MAP3K11, MAP3K1, MAP4K3, FGFR3, MAPK14, MKNK1, BRSK2, MAP3K12, MAP3K19, CDK8, CDK7, MAP4K2, CAMK2G, CDK18, PIP4K2C, DMPK, ULK1, MAPK3, MYLK2, TSSK1B, IGF1R, PRKCE, SNRK, MAP3K5, PDGFRA, WNK1, MARK3, CILK1, EPHA7, STK26, LTK, PAK3, AKT2, STK3, INSRR, PIK3CA, CDK14, TNK1, MAPK11, LATS2, CDK16, MYLK, MAST1, STK10, PKN1, TYK2, DDR2, HIPK3, MAPKAPK2, ERN1, NEK6, CSNK1G2, KDR, MAPK9, CDK2, PLK3, ZAP70, YES1, HASPIN, MAP2K7, MAP4K5, CAMK4, ERBB2, BRSK1, LYN, STK24, AURKC, ROCK2, CDK5, RET, FES, PRKACB, STK32C, PIM1, PIP4K2B, WNK3, DAPK3, TBK1, CAMKK1, NUAK1, IRAK1, RPS6KA5, TNK2, MARK2, CDK11B, CHUK, STK38, COQ8B, DDR1, ERBB4, BMPR1A, MERTK, PTK6, HUNK, MAP3K10, BTK, NEK11, PLK1, ACVR1, FGR, RPS6KA3, MAP2K3, MAP3K20, PRKACA, RIPK2, CHEK1, MAP3K2, MINK1, EPHA1, RPS6KA1, CDK11A, RAF1, STK35, EIF2AK4, LATS1, COQ8A, ULK3, STK32B, TYRO3, GRK4, CDK17, PHKG1, TSSK3, PIP5K1A, PRKCH, TLK1, LRRK2, SRPK2, BUB1, SIK2, CIT, ALK, HCK, PIK3CD, RIOK2, PRKG2, BMPR1B, TLK2, TNNI3K, STK32A, PTK2, CDC42BPB, EPHB2, MAP3K3, IRAK4, PIM3, MELK, MST1R, ITK, AKT1, FLT4, MAP3K15, SRC, MYO3B, GRK1, PIK3CB, CSNK1G3, WEE2, RIOK1, CDK4, WEE1, RIPK1, CSNK1A1, PRKCQ, CASK, PLK2, DAPK2, EPHB3, MAP3K7, ABL1, GSK3B, STK17A, JAK2, TGFBR2, PIK3C2G, PRKG1, DYRK1B, PIM2, SYK, EIF2AK1, CDC42BPA, EPHA8, MAPK12, NEK4, FGFR1, EPHB1, ACVRL1, FER, WNK4, ULK2, CLK1, MAPK7, SIK1, NLK, HIPK4, ANKK1, EPHB4, PRP4K, JAK1, SRPK3, PDPK1, MAP2K5, MAP2K4, CDKL1, BRAF, MAPK1, GRK7, CSNK1E, DSTYK, SBK1, MYLK4, CDK9, IKBKB, EPHA2, NTRK2, MAPK8, MYLK3, MAP2K1, CAMK2B, NUAK2, NEK1, MAP3K4, GAK, PRKX, EPHA3, BMX, STK17B, CAMK1G, GRK2, NTRK1, MAPK4, HIPK2, NTRK3, CDKL2, TGFBR1, STK4, CDK19, MARK1
Column: 41375_2022_1758_MOESM2_ESM.xlsx-US073-0013898-O_ONL013-01-p-000-Entrez_Gene_Symbol
Caption: The structure and synthesis of VIP**1**  Supplementary Table 1

Paper: PMC9898036
